Paper: PMC5593696
Source: Rummagene, which extracts columns of genes from supplementary tables. Genes are given as human symbols even where the study used another organism, and not in the table's order.

Column: oncotarget-08-57907.nxml--Gene_POS
Caption: two expression microarray datasets were analyzed from studies published by Neve et al. (study **1**)  A combined list of highly co-expressed genes with AR in two datasets*AKR1B1*GLSSTILTOP2A*LINC00597*BUB1GART*ANXA1CENTD3WIPF1NXNCMTM7
Genes (16): DOP1B, PATZ1, CCDC125, NFATC4, MGAT5, SIDT1, SLCO2A1, TTC6, SGSM3, LRFN2, TBC1D30, PYGO1, SRARP, SLC9A2, MXD4, FOXR1

Column: oncotarget-08-57907.nxml--Gene_POS_1
Genes (17): RND1, CREB3L4, ZG16B, PCDHA5, MVK, GGCT, AMBP, GSE1, REEP6, PLEKHF2, UMODL1, TRIL, TPRN, SLC9A1, ATP8A1, DALRD3, DEGS2

Column: oncotarget-08-57907.nxml--Gene_NEG
Genes (16): PICALM, ANKS6, CAPG, FHL3, IGF2BP2, TUBB6, POPDC3, ECM2, KIRREL1, APOBEC3C, DONSON, TTK, USP1, ETS1, LARP6, LAMA2

Column: oncotarget-08-57907.nxml--Gene_NEG_1
Genes (7): ARAP3, WIPF1, GART, CMTM7, NXN, TOP2A, STIL
